Paper: PMC10363146 (part 3 of 27)
Source: Rummagene, which extracts columns of genes from supplementary tables. Genes are given as human symbols even where the study used another organism, and not in the table's order.

Column: 41598_2023_38681_MOESM1_ESM.pdf-329-RNF145
Caption: statistically significant increase of Myc in normal compared to tumour tissue (Supplementary file, Fig. **S1**)  Supplementary Information
Genes (26): AGFG1 AJUBA ARL13B CCN2 COL6A3 DHX33 DSE EPHA3 EVA1C FMNL1 GRK3 HECW2 LDLRAD3 METTL13 NUP98 POLR1B PPP1R9B PPRC1 RBM17 RHO RNF112 RNF128 RPGRIP1L SEC14L1 SQOR TWIST2

Column: 41598_2023_38681_MOESM1_ESM.pdf-329-VCAM1
Caption: statistically significant increase of Myc in normal compared to tumour tissue (Supplementary file, Fig. **S1**)  Supplementary Information
Genes (26): ACTR2 ANKRD6 APBB1IP C1QA C1orf198 CD93 EEF1B2 EGR1 HEG1 HK2 IL13 ILF2 KLF6 MYOCD NFAM1 NFYA RAB3IL1 RAB9B RASA3 RCN1 RIOK1 RRM2 TLR8 TMEM26 VASH1 VAV1

Column: 41598_2023_38681_MOESM1_ESM.pdf-329-FBXL7
Caption: statistically significant increase of Myc in normal compared to tumour tissue (Supplementary file, Fig. **S1**)  Supplementary Information
Genes (24): ARSB CGREF1 DOK2 FKBP1A GBGT1 GPR132 INPP5B KBTBD11 LAMC1 LYVE1 MCMBP NUFIP2 PARVA PLK2 PLOD2 PNO1 PPM1D RARA RPA1 S1PR3 SEMA5B SMOX TEX10 VCF1

Column: 41598_2023_38681_MOESM1_ESM.pdf-329-MCTP2
Caption: statistically significant increase of Myc in normal compared to tumour tissue (Supplementary file, Fig. **S1**)  Supplementary Information
Genes (25): ABLIM3 ARL6IP6 CSF1 CWC25 DESI2 DLX5 DZIP1L EFTUD2 ENTPD1 FCGR3A FLI1 GGCX P2RY6 PEA15 PFKFB3 PIK3CD PLOD1 POLR1E RHOB RNASE6 SCIMP SLC2A14 SPIDR TNFSF8 ZC3HAV1L

Column: 41598_2023_38681_MOESM1_ESM.pdf-329-ARNTL2
Caption: statistically significant increase of Myc in normal compared to tumour tissue (Supplementary file, Fig. **S1**)  Supplementary Information
Genes (25): AP4B1 C1QB CPAP CRK DBH FCAR FES FFAR3 FOXP3 IL21R KIF21B LDHA NFATC3 NOLC1 NUCLEOLIN PDLIM2 PLXNC1 PRPS1 RAB20 SNAPC1 TBCCD1 TLCD3A TMEM71 TRIM6 ZNF207

Column: 41598_2023_38681_MOESM1_ESM.pdf-329-ARHGEF2
Caption: statistically significant increase of Myc in normal compared to tumour tissue (Supplementary file, Fig. **S1**)  Supplementary Information
Genes (24): ACKR3 ASNSD1 BAZ1A CCL23 CD6 CEBPB CNR2 DOCK1 FEZ1 FKBP10 GRAP2 HAT1 IGSF21 KLHL20 MSH2 NBPF14 NBPF15 PTP4A1 PTPN18 RXFP1 SLC2A3 TICAM1 TMEM200A ZNF438

Column: 41598_2023_38681_MOESM1_ESM.pdf-329-Unnamed_0
Caption: statistically significant increase of Myc in normal compared to tumour tissue (Supplementary file, Fig. **S1**)  Supplementary Information
Genes (18): APLNR ARHGAP10 COL4A1 CSF3R CXCL12 DDX21 EBI3 ENPEP HSPB8 INPP5D ITPKC IWS1 MAP7D3 NUP62 PIEZO2 PPP1R16B SH3KBP1 TUT4

Column: 41598_2023_38681_MOESM1_ESM.pdf-330-SERPINE1
Caption: statistically significant increase of Myc in normal compared to tumour tissue (Supplementary file, Fig. **S1**)  Supplementary Information
Genes (13): ABCE1 ADM FOSL1 GTPBP4 KIN NCOA7 NSMAF NXT1 PCDHGB2 RPL31 SLC22A3 TAF1D USP49

Column: 41598_2023_38681_MOESM1_ESM.pdf-330-C1orf107
Caption: statistically significant increase of Myc in normal compared to tumour tissue (Supplementary file, Fig. **S1**)  Supplementary Information
Genes (24): ACTL6A CHSY1 CXCL3 DERL1 EGR3 FASTKD2 HSD17B7 LATS2 LDHAL6B NFKBIA NT5E NUDCD1 PDCD11 PPP1R3B RBMX SPRY1 SULT1B1 TCP11L1 TIMM9 TMEM39A TRIB1 UBXN4 YRDC ZRANB3

Column: 41598_2023_38681_MOESM1_ESM.pdf-330-HSPA14
Caption: statistically significant increase of Myc in normal compared to tumour tissue (Supplementary file, Fig. **S1**)  Supplementary Information
Genes (25): ABL2 APEX1 CYRIA E2F5 EREG FOXC2 HSPA5 INTS13 MTDH MTPAP NUP35 ORC2 RBMXL1 RNF149 RPS6KA5 SDCBP SLC35A1 TGFA TSLIG2 TTC9C WDPCP WDR12 YY1 ZNF318 ZNHIT6

Column: 41598_2023_38681_MOESM1_ESM.pdf-330-POLR2D
Caption: statistically significant increase of Myc in normal compared to tumour tissue (Supplementary file, Fig. **S1**)  Supplementary Information
Genes (26): ADAM17 ADAMTS9 ANG ANKRD40 CDC5L CNIH1 EDIL3 EEF1AKMT3 ETS2 FARSB GTF2H1 HNRNPA3 HNRNPK HSP90AB1 MAD2L1BP NOP58 PABPC3 PKNOX1 RBM12 RPL7L1 SF3B1 SH3BP5 SP3 TCEA1 TOMM20 ZBTB2

Column: 41598_2023_38681_MOESM1_ESM.pdf-330-CEBPD
Caption: statistically significant increase of Myc in normal compared to tumour tissue (Supplementary file, Fig. **S1**)  Supplementary Information
Genes (26): AGO2 BZW1 DARS1 EIF3J EPC2 GTF3C3 HBEGF HES1 ICAM1 IFITM5 IL1B MID2 MORF4L2 PLAC8 PTPN12 RNF139 RPS13 SDE2 SLC25A32 SRSF3 TMEM209 TNFRSF10A TXLNG URB2 WEE1 ZNF410

Column: 41598_2023_38681_MOESM1_ESM.pdf-330-PPP1R15B
Caption: statistically significant increase of Myc in normal compared to tumour tissue (Supplementary file, Fig. **S1**)  Supplementary Information
Genes (24): ARMC10 BCL6 CCT2 CD2AP CREM DYNC1I2 EIF3H GPN1 HNRNPR MED30 MLLT10 NABP1 NEMP2 NKX3-1 NUAK2 P2RY14 SIRT1 SMNDC1 SRSF7 TFPI TIAL1 UTP18 YWHAQ ZNF281

Column: 41598_2023_38681_MOESM1_ESM.pdf-330-MSH6
Caption: statistically significant increase of Myc in normal compared to tumour tissue (Supplementary file, Fig. **S1**)  Supplementary Information
Genes (23): ATP13A3 CEBPZ DPAGT1 DUSP11 ECD EXT2 GINM1 KCNJ8 LONRF3 MAP4K4 MMRN1 MSANTD3 OLA1 ORM1 PRPF40A RPL7 RPS12 RPS3A STAG1 TASOR2 UBA2 WDR75 XRCC5

Column: 41598_2023_38681_MOESM1_ESM.pdf-330-EIF2S3
Caption: statistically significant increase of Myc in normal compared to tumour tissue (Supplementary file, Fig. **S1**)  Supplementary Information
Genes (25): ARID5B CSE1L EIF4A1 GALC HNRNPC IL7 KLF10 MTHFD2 NETO2 PABPC1 PLSCR4 PRMT5 RPL10A RPS6KB1 SLC35F5 SLC39A6 SLC43A3 SRSF12 STC1 SUV39H2 SYNCRIP THBS1 TMEM185B TSR1 ZFAND1

Column: 41598_2023_38681_MOESM1_ESM.pdf-330-DDX50
Caption: statistically significant increase of Myc in normal compared to tumour tissue (Supplementary file, Fig. **S1**)  Supplementary Information
Genes (22): ABCC9 ABI2 B3GNT5 CALCR CCL20 CLDND1 CWC22 EIF2S1 EIF3E EXOC6 GEM H3-3B NFE2L2 NUP153 PAK1IP1 PM20D2 RBM7 S1PR3 SLC16A2 SLC9B2 TIMP4 TNFAIP3

Column: 41598_2023_38681_MOESM1_ESM.pdf-330-ARL5B
Caption: statistically significant increase of Myc in normal compared to tumour tissue (Supplementary file, Fig. **S1**)  Supplementary Information
Genes (21): ADAMTS1 AZIN1 CA1 FOSL2 GART GTPBP2 HEATR1 METAP2 MMADHC MTERF4 NTAQ1 POLH RBM15 SEH1L SLFN11 SRGN TMEM237 YWHAZ ZC3H15 ZHX2 ZNF830

Column: 41598_2023_38681_MOESM1_ESM.pdf-330-TMEM67
Caption: statistically significant increase of Myc in normal compared to tumour tissue (Supplementary file, Fig. **S1**)  Supplementary Information
Genes (21): ASAP1 ATF3 BTF3 CCN1 CCT4 EMP1 ERO1A FHL2 GDI2 HMGN4 MALT1 MIPOL1 MT1X NMD3 PATL1 PGM3 RND3 SERTAD1 SLC39A10 TTC27 UNC50

Column: 41598_2023_38681_MOESM1_ESM.pdf-330-Unnamed_0
Caption: statistically significant increase of Myc in normal compared to tumour tissue (Supplementary file, Fig. **S1**)  Supplementary Information
Genes (11): AMMECR1L ATF2 CSRNP1 ETS1 GEMIN4 HPS3 NIFK OSMR PPBP SSRP1 TAF4B

Column: 41598_2023_38681_MOESM1_ESM.pdf-331-FLJ36031
Caption: statistically significant increase of Myc in normal compared to tumour tissue (Supplementary file, Fig. **S1**)  Supplementary Information
Genes (8): CCN1 EIF4A3 METAP2 MLLT10 NOLC1 PABPC1 PAK1IP1 UTP25

Column: 41598_2023_38681_MOESM1_ESM.pdf-331-RPL7
Caption: statistically significant increase of Myc in normal compared to tumour tissue (Supplementary file, Fig. **S1**)  Supplementary Information
Genes (25): ARL6IP6 ATF2 CD2AP CLDND1 EIF2S3 FASTKD2 FHL2 GDI2 GTPBP2 KLF6 LDLRAD3 MID2 NT5E NXT1 RBMXL1 RIOK1 RND3 RPL7L1 RPS13 RPS6KA5 SERPINE1 STAG1 TASOR2 YRDC ZFP36

Column: 41598_2023_38681_MOESM1_ESM.pdf-331-TMEM185B
Caption: statistically significant increase of Myc in normal compared to tumour tissue (Supplementary file, Fig. **S1**)  Supplementary Information
Genes (24): ABI2 ARL5B AZIN1 E2F5 ETS2 GTPBP4 HBEGF HPS3 NETO2 NFIL3 NIFK NUAK2 OSMR PLAC8 PRMT5 RBMS1 SIRT1 SLC9B2 SSRP1 TAF1D TAF4B TCP11L1 ZFAND1 ZNF281

Column: 41598_2023_38681_MOESM1_ESM.pdf-331-PPM1D
Caption: statistically significant increase of Myc in normal compared to tumour tissue (Supplementary file, Fig. **S1**)  Supplementary Information
Genes (24): ANKRD40 CALCR CXCL3 DPAGT1 EGR3 EIF3H EMP1 EREG ERO1A EXOC6 EXT2 FOSL2 GINM1 HSPA5 NFKBIA NSMAF PDCD11 PTPN12 RPS6KB1 SLC35A1 TRIB1 YY1 ZNF830 ZRANB3

Column: 41598_2023_38681_MOESM1_ESM.pdf-331-EIF3E
Caption: statistically significant increase of Myc in normal compared to tumour tissue (Supplementary file, Fig. **S1**)  Supplementary Information
Genes (25): ABCC9 ADAMTS9 AJUBA CCT4 CNIH1 CSE1L CWC22 CYRIA HSPA14 JUNB KIN MT1X MTHFD2 ORM1 PANX1 PGM3 PPRC1 RBM12 RBM7 SLC43A3 SOCS3 STC1 TMEM67 ZFP36L1 ZNF318

Column: 41598_2023_38681_MOESM1_ESM.pdf-331-BAZ1A
Caption: statistically significant increase of Myc in normal compared to tumour tissue (Supplementary file, Fig. **S1**)  Supplementary Information
Genes (25): AGO2 ANG EEF1B2 EIF2S1 ETS1 FOSL1 GEMIN4 HNRNPA3 MCL1 MORF4L2 NCOA7 NTAQ1 PLSCR4 POLH POLR2D PPBP PTP4A1 RBM15 SEH1L SLC35F5 SULT1B1 TIMP4 WDR12 WDR75 ZBTB2

Column: 41598_2023_38681_MOESM1_ESM.pdf-331-ELOVL5
Caption: statistically significant increase of Myc in normal compared to tumour tissue (Supplementary file, Fig. **S1**)  Supplementary Information
Genes (24): APEX1 ATP13A3 BTF3 CA1 CDC5L DARS1 DERL1 EPC2 LDHAL6B MTDH NOC3L PFKFB3 POLR1B PPP1R3B RNF149 SDCBP SDE2 SLC22A3 SLC39A10 SP3 TMEM209 TMEM237 WTAP ZNF207

Column: 41598_2023_38681_MOESM1_ESM.pdf-331-MIPOL1
Caption: statistically significant increase of Myc in normal compared to tumour tissue (Supplementary file, Fig. **S1**)  Supplementary Information
Genes (23): B3GNT5 CCT2 CEBPD CHSY1 EEF1AKMT3 GEM HAT1 ICAM1 MMRN1 NEMP2 NMD3 ORC2 PATL1 RBMX RPL31 RPS3A SMNDC1 SRSF12 TIMM9 TSLIG2 UBXN4 WDR43 YWHAZ

Column: 41598_2023_38681_MOESM1_ESM.pdf-331-STEAP4
Caption: statistically significant increase of Myc in normal compared to tumour tissue (Supplementary file, Fig. **S1**)  Supplementary Information
Genes (24): ACTL6A BCL6 CCL20 HILPDA HSD17B7 HSP90AB1 KCNJ8 MTERF4 MTPAP NFE2L2 NOCT NUP153 PABPC3 PRXL2C SF3B1 SH3BP5 SLC39A6 SRSF7 SYNCRIP TFPI TIAL1 TMEM39A UGCG VMP1

Column: 41598_2023_38681_MOESM1_ESM.pdf-331-PRPS1
Caption: statistically significant increase of Myc in normal compared to tumour tissue (Supplementary file, Fig. **S1**)  Supplementary Information
Genes (23): ABL2 DUSP11 ECD GNA13 GTF3C3 HMGN4 HNRNPK IL1B INTS13 MAD2L1BP MCMBP MMADHC NABP1 OLA1 PCDHGB2 SLC25A32 SUV39H2 TCEA1 TOMM20 URB2 USP49 YWHAQ ZNF143

Column: 41598_2023_38681_MOESM1_ESM.pdf-331-ASNSD1
Caption: statistically significant increase of Myc in normal compared to tumour tissue (Supplementary file, Fig. **S1**)  Supplementary Information
Genes (24): ABCE1 AMMECR1L ARID5B ARMC10 DUSP1 EIF3J FARSB FOXC2 GTF2H1 MALT1 MSANTD3 P2RY14 PDIA6 PPP1R15B RPL10A S1PR3 SLC16A2 SLC2A14 SPRY1 TNFAIP3 TSR1 TXLNG XRCC5 ZNF410

Column: 41598_2023_38681_MOESM1_ESM.pdf-331-Unnamed_0
Caption: statistically significant increase of Myc in normal compared to tumour tissue (Supplementary file, Fig. **S1**)  Supplementary Information
Genes (17): DDX21 GALC GART HNRNPC IFITM5 MED30 NKX3-1 PKNOX1 PM20D2 RNASE4 RPS12 SERTAD1 SLFN11 SRGN TTC9C UNC50 ZHX2

Column: 41598_2023_38681_MOESM1_ESM.pdf-332-KLF10
Caption: statistically significant increase of Myc in normal compared to tumour tissue (Supplementary file, Fig. **S1**)  Supplementary Information
Genes (21): ANKMY1 ANO2 ASPH CDNF CREB1 DIAPH2 ERLIN1 FAM110C GPATCH8 ITPRIP LURAP1L MAPK3 MOBP NCK1 OR56B4 OTUD4 PLEKHG1 RAB3GAP1 RALB RFX3 THUMPD2

Column: 41598_2023_38681_MOESM1_ESM.pdf-332-TNFRSF10A
Caption: statistically significant increase of Myc in normal compared to tumour tissue (Supplementary file, Fig. **S1**)  Supplementary Information
Genes (25): ACLY ACP7 CDKN1A CEBPZ CPSF6 DLL4 EXOSC2 FUBP1 HAPSTR1 HERC4 HES1 INVS KLF4 LIG3 NEK5 PMS1 PPIG RASA2 SWAP70 TAF5L THBS1 TNFAIP1 VPS26A WDR47 ZNF343

Column: 41598_2023_38681_MOESM1_ESM.pdf-332-GPN1
Caption: statistically significant increase of Myc in normal compared to tumour tissue (Supplementary file, Fig. **S1**)  Supplementary Information
Genes (26): CDC27 CEP68 DDX42 HIVEP2 HNRNPH3 HNRNPU JMJD6 KLF7 LRIG2 M1AP MCFD2 MCTP1 NOP58 PEAR1 PNP RARA SMC3 SMURF2 SNRK SRGAP2 SRP68 STAT3 USP31 VEZF1 WWTR1 ZNHIT6

Column: 41598_2023_38681_MOESM1_ESM.pdf-332-HNRNPF
Caption: statistically significant increase of Myc in normal compared to tumour tissue (Supplementary file, Fig. **S1**)  Supplementary Information
Genes (26): ADCY3 ALS2 COIL CRK DDIT4 DEFB118 DUSP6 EPAS1 GPATCH2 KCNE3 LMNA MAFG MAPK8 MPP3 NAB1 NR4A2 PELI1 RAPGEF5 RHOB SERTAD2 TGFA TTLL11 WDFY1 WEE1 YEATS2 ZNF496

Column: 41598_2023_38681_MOESM1_ESM.pdf-332-LONRF3
Caption: statistically significant increase of Myc in normal compared to tumour tissue (Supplementary file, Fig. **S1**)  Supplementary Information
Genes (24): ARHGAP29 CEP112 CNST CSGALNACT2 CSRNP1 DCUN1D3 EIF4A1 ELK3 FRZB HNRNPDL IL1RAPL1 METAP1D NRP1 PCDH17 PCDHAC2 PPP2R2A PRPF38A RGS9 ROCK2 SLC35G2 STARD13 TEX10 TGFBR2 WAC

Column: 41598_2023_38681_MOESM1_ESM.pdf-332-H3F3B
Caption: statistically significant increase of Myc in normal compared to tumour tissue (Supplementary file, Fig. **S1**)  Supplementary Information
Genes (25): APOLD1 ARRDC3 CST11 DUSP5 EGR1 GARRE1 IL4R JAG1 JMJD1C MTCL2 NDEL1 NUP98 PIEZO2 PNO1 PPP3R1 RNF19B SFN SH2B3 SLFN5 SPRY2 TARDBP TIPE1 USP13 ZCCHC2 ZNF584

Column: 41598_2023_38681_MOESM1_ESM.pdf-332-IL7
Caption: statistically significant increase of Myc in normal compared to tumour tissue (Supplementary file, Fig. **S1**)  Supplementary Information
Genes (26): ADM ARHGAP17 BHLHE40 BYSL CDK17 CNBP DHX33 DOCK1 DOCK9 ETV3 F2RL3 FBXO45 JOSD1 KCNE4 NOTCH1 PHF3 RPGR SCN4B SPATA32 SPRED2 SPRED3 SRSF3 TASP1 TM4SF1 UBA2 UTP6

Column: 41598_2023_38681_MOESM1_ESM.pdf-332-ZC3H15
Caption: statistically significant increase of Myc in normal compared to tumour tissue (Supplementary file, Fig. **S1**)  Supplementary Information
Genes (23): BMS1 CALCOCO2 CAMSAP1 CHMP1B DNTTIP2 EOGT EPC1 GPR135 ISG20L2 LRRC70 MDGA2 NPDC1 NSRP1 OTUD3 PGAP1 SAMD8 SEC14L1 SERINC3 SHROOM4 THRAP3 USP37 WDR3 ZNF25

Column: 41598_2023_38681_MOESM1_ESM.pdf-332-HEATR1
Caption: statistically significant increase of Myc in normal compared to tumour tissue (Supplementary file, Fig. **S1**)  Supplementary Information
Genes (24): ADAMTS1 BRSK2 CLIC2 DDX3X DDX5 DEPP1 EBF3 FOSB GPR4 LRRFIP1 NAA25 NFYA PIBF1 PRDM10 RAPH1 RSL1D1 S1PR1 SMC6 SPEN TMC7 TTC27 TUBGCP3 YME1L1 ZEB1

Column: 41598_2023_38681_MOESM1_ESM.pdf-332-PRPF40A
Caption: statistically significant increase of Myc in normal compared to tumour tissue (Supplementary file, Fig. **S1**)  Supplementary Information
Genes (25): ADAM15 AGTPBP1 ANKRD27 B3GALT1 BZW1 CDKN2B CHD1 DRC5 FBXO11 FOS GPR161 GRB10 HSPG2 IRF2BP2 KHDRBS1 MBD5 MFSD11 MSH6 MYO1B RUFY2 SKIL SLCO2A1 SOX7 SPAG9 ZNF146

Column: 41598_2023_38681_MOESM1_ESM.pdf-332-CREM
Caption: statistically significant increase of Myc in normal compared to tumour tissue (Supplementary file, Fig. **S1**)  Supplementary Information
Genes (24): ADGRL2 C2orf76 DGKD DOCK5 EFNB2 EPHA2 GRIK3 HEATR5B HNRNPR ITGB1 KCTD20 LRRC42 MYADM NOL4L PCSK5 PGM2L1 PSMD11 RBM8A RND1 SEMA4C SPRY4 STAM TCF23 UPF2

Column: 41598_2023_38681_MOESM1_ESM.pdf-333-SV2C
Caption: statistically significant increase of Myc in normal compared to tumour tissue (Supplementary file, Fig. **S1**)  Supplementary Information
Genes (7): ANAPC1 DOCK6 FOXD2 H3-5 MTAP STAMBP ZNF500

Column: 41598_2023_38681_MOESM1_ESM.pdf-333-PLXND1
Caption: statistically significant increase of Myc in normal compared to tumour tissue (Supplementary file, Fig. **S1**)  Supplementary Information
Genes (6): C18orf54 CCNYL1 CNOT9 GMEB1 RPE WAPL

Column: 41598_2023_38681_MOESM1_ESM.pdf-333-ARAP3
Caption: statistically significant increase of Myc in normal compared to tumour tissue (Supplementary file, Fig. **S1**)  Supplementary Information
Genes (6): CLEC1A DNMBP EFTUD2 GABRB3 TANGO6 VEZT

Column: 41598_2023_38681_MOESM1_ESM.pdf-333-FEZ2
Caption: statistically significant increase of Myc in normal compared to tumour tissue (Supplementary file, Fig. **S1**)  Supplementary Information
Genes (7): ATAD2B GJC1 HNRNPM OR2W3 PCDHA7 PFKP PIK3C2B

Column: 41598_2023_38681_MOESM1_ESM.pdf-333-PPP2R2C
Caption: statistically significant increase of Myc in normal compared to tumour tissue (Supplementary file, Fig. **S1**)  Supplementary Information
Genes (6): CEP170 FLT1 KBTBD2 LDB2 RBMS3 USP36

Column: 41598_2023_38681_MOESM1_ESM.pdf-333-PEG10
Caption: statistically significant increase of Myc in normal compared to tumour tissue (Supplementary file, Fig. **S1**)  Supplementary Information
Genes (6): CDC73 ING1 JUN PITPNC1 PLEKHA1 SFR1

Column: 41598_2023_38681_MOESM1_ESM.pdf-333-AKT3
Caption: statistically significant increase of Myc in normal compared to tumour tissue (Supplementary file, Fig. **S1**)  Supplementary Information
Genes (5): ADAMTS5 BCL6B HOXD10 PHOSPHO2 THBD

Column: 41598_2023_38681_MOESM1_ESM.pdf-333-AP3M1
Caption: statistically significant increase of Myc in normal compared to tumour tissue (Supplementary file, Fig. **S1**)  Supplementary Information
Genes (6): ATG12 ATP11B BMX IL6R TUBD1 UBE2Z

Column: 41598_2023_38681_MOESM1_ESM.pdf-333-PPARGC1B
Caption: statistically significant increase of Myc in normal compared to tumour tissue (Supplementary file, Fig. **S1**)  Supplementary Information
Genes (6): ACKR3 ANKAR GDAP1 GRK5 MASTL TGFB1

Column: 41598_2023_38681_MOESM1_ESM.pdf-333-ZNF507
Caption: statistically significant increase of Myc in normal compared to tumour tissue (Supplementary file, Fig. **S1**)  Supplementary Information
Genes (6): FNDC3B SGK1 SLC10A6 TACR1 TRDMT1 UIMC1

Column: 41598_2023_38681_MOESM1_ESM.pdf-333-DLC1
Caption: statistically significant increase of Myc in normal compared to tumour tissue (Supplementary file, Fig. **S1**)  Supplementary Information
Genes (6): CDK12 MSL1 PHLDA1 QSOX2 RGS5 TNKS2

Column: 41598_2023_38681_MOESM1_ESM.pdf-334-Lost_from_normal
Caption: statistically significant increase of Myc in normal compared to tumour tissue (Supplementary file, Fig. **S1**)  Supplementary Information
Genes (22): ARL4C BIRC3 CD37 DEPP1 DOK2 DUSP10 FEZ1 IFITM2 KCNT2 KLF2 KRT86 MAGED4 MICALL2 PCDHB14 PLEKHO2 RAB31 SBNO2 SLC27A3 TIPE3 TM4SF4 TNFAIP2 TUBB3

Column: 41598_2023_38681_MOESM1_ESM.pdf-334-CEBPB
Caption: statistically significant increase of Myc in normal compared to tumour tissue (Supplementary file, Fig. **S1**)  Supplementary Information
Genes (23): ATP8B2 BATF BTN2A2 CNR1 CREB5 CYP19A1 HCST IFFO2 IFITM3 INAFM1 LSP1 MAGED4B MAMLD1 PDLIM1 PLD2 PLK2 RGS1 S1PR2 SERPINB9 SLAMF6 SLC35C1 TAMALIN TTC39C

Column: 41598_2023_38681_MOESM1_ESM.pdf-334-SPHK1
Caption: statistically significant increase of Myc in normal compared to tumour tissue (Supplementary file, Fig. **S1**)  Supplementary Information
Genes (24): ARHGAP1 CGAS CNTNAP1 COL6A2 DGKA DOK1 EXT1 FADS3 GALNT5 HRH1 JADE1 LMCD1 LRRN1 MMP2 NGFR PODNL1 PSTPIP1 PSTPIP2 PXDN SPON2 STEAP4 TLE1 YWHAH ZSWIM4

Column: 41598_2023_38681_MOESM1_ESM.pdf-334-AHNAK2
Caption: statistically significant increase of Myc in normal compared to tumour tissue (Supplementary file, Fig. **S1**)  Supplementary Information
Genes (24): ADAM8 C11orf24 C1QTNF6 CADPS CLEC4F COL8A1 DLGAP4 DNAJB11 FLNC GATA6 HSPB8 LOXL1 LZTS1 MAP1LC3C MAP3K12 RASA3 RELT RIN1 RNF175 RUBCNL SYNC TIMP1 TNFRSF1B UGCG

Column: 41598_2023_38681_MOESM1_ESM.pdf-334-NUMBL
Caption: statistically significant increase of Myc in normal compared to tumour tissue (Supplementary file, Fig. **S1**)  Supplementary Information
Genes (25): CACNA1I CCIN CXCL16 CXCR4 DTNA FAM219A HEYL ICAM4 KIF7 LOXL3 MICAL2 MILR1 MMP14 NLRP3 RAC2 SFRP2 SHC1 SMAP2 SPSB1 STX11 TGFB1I1 THEMIS2 TMEM43 WNT1 ZDHHC18

Column: 41598_2023_38681_MOESM1_ESM.pdf-334-TUBA1A
Caption: statistically significant increase of Myc in normal compared to tumour tissue (Supplementary file, Fig. **S1**)  Supplementary Information
Genes (24): BTBD19 C1QTNF1 C6 CD40LG CD44 CXCL1 FCMR FSTL1 GDF5 GLDN GNAI2 GOLGA7B LGALS1 LIMD2 MAP7D1 MLKL PCOLCE PDLIM7 PIK3R6 PLEKHO1 RCN3 RRAS SLCO5A1 SORBS2

Column: 41598_2023_38681_MOESM1_ESM.pdf-334-CITED4
Caption: statistically significant increase of Myc in normal compared to tumour tissue (Supplementary file, Fig. **S1**)  Supplementary Information
Genes (25): ACKR1 B4GALT5 CD3E CD69 CORO1C FSCN1 FUT4 GAB3 GDPD5 GPR37 ITK LHFPL6 MIA MMP19 OSR1 PEA15 PIGR PVR RNF112 SCARF2 SDK1 SYT11 VCAM1 VIM YPEL4

Column: 41598_2023_38681_MOESM1_ESM.pdf-334-KIAA1949
Caption: statistically significant increase of Myc in normal compared to tumour tissue (Supplementary file, Fig. **S1**)  Supplementary Information
Genes (25): ACAP1 ADGRB2 AIM2 ARHGAP22 BATF3 BEAN1 CD276 CHI3L2 EMILIN2 FHL3 FSTL3 IER5 IGFN1 ITGAX LAT LRRC59 LY9 MAP4K1 NBL1 PRAG1 RHBDF2 SEMA7A SERPINF1 SH2B3 WNT2B

Column: 41598_2023_38681_MOESM1_ESM.pdf-334-CXCL6
Caption: statistically significant increase of Myc in normal compared to tumour tissue (Supplementary file, Fig. **S1**)  Supplementary Information
Genes (25): AKAP12 ANKRD35 BTN2A1 C1R C1orf162 CCL21 CCN2 CD72 CFH CPA4 EHBP1L1 ELN EPB41L2 GLIPR2 ITGB3 LIX1L MICAL1 MTA2 MTHFD2 NFIX NLGN2 PLEKHA4 RASGRP2 THBS2 TMC8

Column: 41598_2023_38681_MOESM1_ESM.pdf-334-ANXA1
Caption: statistically significant increase of Myc in normal compared to tumour tissue (Supplementary file, Fig. **S1**)  Supplementary Information
Genes (24): AEBP1 C1S CCDC80 CDH22 CMTM3 COLQ DLGAP1 FILIP1L FJX1 HAPLN3 IGFBP6 IL7R KCTD4 MEIS3 MTCL3 PLXNB3 RBM24 RFTN1 SRPX TFE3 TGFB3 THBS3 TWIST1 TXLNB

Column: 41598_2023_38681_MOESM1_ESM.pdf-334-CSF1
Caption: statistically significant increase of Myc in normal compared to tumour tissue (Supplementary file, Fig. **S1**)  Supplementary Information
Genes (25): BMPER C2CD4A CD6 CDV3 COL16A1 CRLF2 GPR183 IFI16 IL4R LDLRAD3 LY6H MAP7D3 MEI1 NINJ2 PLSCR3 POGLUT2 POU2F2 PTPN1 RHOG SERPINH1 STAC3 TMEM233 TSKS TTLL7 WAS

Column: 41598_2023_38681_MOESM1_ESM.pdf-335-Unnamed_0
Caption: statistically significant increase of Myc in normal compared to tumour tissue (Supplementary file, Fig. **S1**)  Supplementary Information
Genes (26): ACAN C1QTNF2 CCR7 CD3G CD5 CEMIP2 CMA1 CXCL3 DPYSL3 DUSP8 FMNL1 HSPB3 IL31RA KLF7 MT1A MYRF P2RX6 PML PODN POU2AF1 RASAL3 RHOU SBSPON SLITRK5 SPEG TCF7

Column: 41598_2023_38681_MOESM1_ESM.pdf-335-SACS
Caption: statistically significant increase of Myc in normal compared to tumour tissue (Supplementary file, Fig. **S1**)  Supplementary Information
Genes (27): ANGPTL7 ANKRD13B BEST1 BRSK1 C1orf198 CIBAR2 CLEC10A CLEC1A COL6A1 DCBLD2 DPEP2 FGR FUT7 GPR171 HP LBR LILRB2 MARVELD1 MC1R MMP11 OSCAR PARVG PLAC9 PLTP PTP4A3 RASSF5 TIMP2

Column: 41598_2023_38681_MOESM1_ESM.pdf-335-PTRF
Caption: statistically significant increase of Myc in normal compared to tumour tissue (Supplementary file, Fig. **S1**)  Supplementary Information
Genes (27): ABCB4 ARHGAP15 C16orf54 CACNB1 DAPK3 FPR1 GASK1B GPR55 GRAMD1A IL38 KCNK7 KIF3C LAX1 MEF2D OXTR PCED1B PLAUR PLB1 SAMD14 SERPING1 SLAMF1 SLC18A1 SV2A SVIL TBC1D10C TENT5A ZNF831

Column: 41598_2023_38681_MOESM1_ESM.pdf-335-VSTM2A
Caption: statistically significant increase of Myc in normal compared to tumour tissue (Supplementary file, Fig. **S1**)  Supplementary Information
Genes (26): ADAMTS2 APOBEC3D BDNF CAP2 CCDC97 CIMAP1B COMP DTX2 DYRK2 FBLN7 GMIP IKZF1 IL1R1 IL21R INMT ISLR MDK NABP1 NT5E PCDHGA5 PTRH2 RASSF2 RTP5 TMEM156 TNIP3 UNC5A

Column: 41598_2023_38681_MOESM1_ESM.pdf-335-CD74
Caption: statistically significant increase of Myc in normal compared to tumour tissue (Supplementary file, Fig. **S1**)  Supplementary Information
Genes (27): ACTN1 ADAM19 BTK CCDC88B CFP EBF1 EFEMP1 FLNA FNDC4 FSHR GFI1 GFPT2 GPRIN1 HELZ2 KCTD10 LRG1 NEXN PIWIL4 PRICKLE1 SCG2 SH2D5 SLC24A4 SLC9B2 TNFRSF13C TNFSF13B TPM1 TWF2

Column: 41598_2023_38681_MOESM1_ESM.pdf-335-KRTAP5-1
Caption: statistically significant increase of Myc in normal compared to tumour tissue (Supplementary file, Fig. **S1**)  Supplementary Information
Genes (27): AGAP2 CD248 CDH6 CLEC2B CYTIP DACT1 DTX3L FAM110D IFNAR2 IGFBP7 IL1B LAIR1 MAP1A MEX3C MXRA8 NLRP1 ODAD2 OLFML2B PDZD4 PEAK3 REEP2 SCGN STING1 TRABD2A TRAT1 TYMP VENTX

Column: 41598_2023_38681_MOESM1_ESM.pdf-335-PTGIR
Caption: statistically significant increase of Myc in normal compared to tumour tissue (Supplementary file, Fig. **S1**)  Supplementary Information
Genes (27): ADAMTSL4 ARHGAP30 CCDC50 CCL14 CCL22 CCRL2 COL18A1 DEF6 EDN1 ENAH GPSM3 HAND2 HTR7 IFNGR1 IL18BP JAK3 KCNH8 LCP2 LILRB3 MAN2B1 MAP3K8 MED17 MEX3A PRAM1 RIPK2 TESPA1 TNXB

Column: 41598_2023_38681_MOESM1_ESM.pdf-335-CNKSR2
Caption: statistically significant increase of Myc in normal compared to tumour tissue (Supplementary file, Fig. **S1**)  Supplementary Information
Genes (25): ALDH1L2 APBB1IP ATP2B4 B3GNT7 C1QA CD27 COL1A1 CORO7 CYP21A2 FIBIN HSPB6 LRRC25 MAP1B NELL2 NFKBIE NFKBIZ NIBAN1 NLGN4X PITPNB PTX3 PYGM RXFP2 SELPLG SH3PXD2B WNT5B

Column: 41598_2023_38681_MOESM1_ESM.pdf-335-LOC100130776
Caption: statistically significant increase of Myc in normal compared to tumour tissue (Supplementary file, Fig. **S1**)  Supplementary Information
Genes (27): AKIRIN2 ANKRD53 CADM3 CAMK2N2 CCL4L2 CNTN6 CORO6 EFHD2 ENTHD1 FERMT3 ITGAL LRRN4 MCAM MCUB NAV3 NKX6-1 NPDC1 NRP1 PALD1 PAPLN PRRX1 SAMD4A SEMA3A SHOX2 SULT1C4 TNFSF8 TRPV2

Column: 41598_2023_38681_MOESM1_ESM.pdf-335-BCL2A1
Caption: statistically significant increase of Myc in normal compared to tumour tissue (Supplementary file, Fig. **S1**)  Supplementary Information
Genes (27): ALKAL2 ASPHD1 CARS1 CCL4 CKAP4 CTSG FZD1 GGTA1 GNG8 HCLS1 HSP90B1 ITGA7 JAML KMT5A MAP3K7CL MTCL1 NT5DC3 PALLD PDIA4 RGS19 SH3BGRL3 SLC35F6 TAGLN2 TXNDC5 UBE2I UTP6 ZIC4

Column: 41598_2023_38681_MOESM1_ESM.pdf-335-SDC3
Caption: statistically significant increase of Myc in normal compared to tumour tissue (Supplementary file, Fig. **S1**)  Supplementary Information
Genes (27): C1RL CD207 CELF2 CNRIP1 COL1A2 CORO1A CSPG4 EEIG2 EMP3 ETV6 GPC4 GPR176 GRK5 HKDC1 ISG20 MAP3K20 MAP4K4 MFGE8 NFAM1 NME8 RELL1 RHOH SAMD3 SMARCD3 SNAI3 TIGIT TREM1

Column: 41598_2023_38681_MOESM1_ESM.pdf-336-Unnamed_0
Caption: statistically significant increase of Myc in normal compared to tumour tissue (Supplementary file, Fig. **S1**)  Supplementary Information
Genes (26): AGFG1 APOBEC3F BRINP2 CABYR CALU CD300A CFHR3 DISC1 ELK3 IL17D JPH2 KCNA5 KCNA6 KLHL6 MMP23B MYBL1 NLRC5 P3H1 PTGDR SDC4 SMTN TAGLN TMEM158 TP53BP2 TPM2 TRPC4

Column: 41598_2023_38681_MOESM1_ESM.pdf-336-MSN
Caption: statistically significant increase of Myc in normal compared to tumour tissue (Supplementary file, Fig. **S1**)  Supplementary Information
Genes (26): CALHM2 CEACAM21 CLDND1 CLEC4E COL4A2 CSF2RB FCHSD2 FCRLA GFRA1 GLI1 GRAP2 GUCY1B1 HAVCR1 HYCC1 IL16 MGP NAMPT PDGFRB PLA2G5 PTCH2 PTPN12 PTPRE SASH3 TBX1 VSIR YWHAG

Column: 41598_2023_38681_MOESM1_ESM.pdf-336-COL5A1
Caption: statistically significant increase of Myc in normal compared to tumour tissue (Supplementary file, Fig. **S1**)  Supplementary Information
Genes (25): ANTXR1 ARRDC2 AXL CCL5 CHFR FBLIM1 FLT3LG GAP43 GMFG GRK6 LRRN3 MN1 NID2 NRG3 PECAM1 PROCR RGS20 ROBO1 S100A16 SMCO2 SPIB TLN1 TPSB2 ZFPM2 ZNF365

Column: 41598_2023_38681_MOESM1_ESM.pdf-336-CSTA
Caption: statistically significant increase of Myc in normal compared to tumour tissue (Supplementary file, Fig. **S1**)  Supplementary Information
Genes (26): ARSI CALD1 CCDC141 CD300LB CMTM5 CMTM7 EPN2 FHL1 FHOD1 GLIPR1 IL6 KLF8 LIMK1 LRIG1 NAALADL1 NRBP1 PGBD1 PPP1R14A PTPRCAP RAB35 RASSF3 SEMA6A STS TTYH2 TYROBP UBE2S

Column: 41598_2023_38681_MOESM1_ESM.pdf-336-NAPSB
Caption: statistically significant increase of Myc in normal compared to tumour tissue (Supplementary file, Fig. **S1**)  Supplementary Information
Genes (26): ARHGEF1 ARRDC5 BIRC7 C10orf105 CD300LF CENPW CLEC11A CLIC1 CSRP1 DCLK1 HECA HTRA3 IL10RA IRF8 KCNK6 KRTAP1-1 MEGF11 MYLK NALCN OMD P3H3 PIK3R5 PLAC8 RNF145 SRSF12 STX1A

Column: 41598_2023_38681_MOESM1_ESM.pdf-336-SIRPG
Caption: statistically significant increase of Myc in normal compared to tumour tissue (Supplementary file, Fig. **S1**)  Supplementary Information
Genes (26): AFAP1 ARID5B BEND6 CAVIN3 CD63 CSF2RA EIF1AD FRMD5 GBP1 IFITM1 IRAK3 LONRF1 LPXN MYOZ3 NTRK3 PHF19 RNASE6 SGTB SHISA5 TAGAP TMEM273 TSPAN18 UTP14A VAV1 VEGFD WIPF1

Column: 41598_2023_38681_MOESM1_ESM.pdf-336-CEACAM4
Caption: statistically significant increase of Myc in normal compared to tumour tissue (Supplementary file, Fig. **S1**)  Supplementary Information
Genes (26): ARHGDIB ARL4A CACNA1A CCDC81 CD3D CD7 CD96 CEP112 CNIH2 CST2 DGKG FGFR1 GRID1 IL34 LGALS9C NCF1 PMP22 PTGFRN SAP30 SH2D2A SMURF1 SPARC TLR2 TMEM119 TMEM39B TNFSF9

Column: 41598_2023_38681_MOESM1_ESM.pdf-336-KCTD5
Caption: statistically significant increase of Myc in normal compared to tumour tissue (Supplementary file, Fig. **S1**)  Supplementary Information
Genes (27): ADCY7 CAV1 CCR6 CEBPD CEMIP CXCR3 GBP2 HLA-E IDUA KAZALD1 LAT2 LILRA6 LRRC15 LTBP2 MDFI NUDT11 OSMR PLEK PLEKHN1 PRDM1 SLC2A10 SLIT3 STK17B TMEM268 TREML2 WDR82 WNT10B
